Gene lists read by software from the paper's tables and supplementary files (Rummagene). Names were converted to human gene symbols, whatever the organism studied; row order is not kept.

Genes (5): ANKDD1B, CDKAL1, IRS1, TREML2, UGT2B17
Column: fimmu-09-02933.nxml--Gene
Caption: variants. In SpA, few reports identifying rare variants have been published (summarized in Table **2**)  Studies investigating rare variants in SpACDKAL1UGT2B17SEC16A/MAMDC4IRS1ANKDD1BTREML2

Paper: PMC6305624
